Paper: PMC7578098
Gene lists read by software from the paper's tables and supplementary files (Rummagene). Names were converted to human gene symbols, whatever the organism studied; row order is not kept.

Column: v1.xml-Table_2-Unnamed_1
Genes (17): JAZF1, HMGA2, PKP1, HCN1, SYNPO2L, SCN10A, CAV1, CDK6, TBX5, FADS1, MC4R, CAND2, ARHGAP10, SOX5, MYH6, PITX2, GOSR2

Column: v1.xml-Table_3-Unnamed_0
Genes (6): MUC5B, DLEC1, RPL3L, TTC21A, TTN, SCN10A
